Paper: PMC11724823
Gene lists read by software from the paper's tables and supplementary files (Rummagene). Names were converted to human gene symbols, whatever the organism studied; row order is not kept.

Column: 13613_2025_Article_1426.nxml-Table_2-Sampling_point
Genes (5): SP4, SP1, SP5, SP3, SP2
